Paper: PMC13633255
Gene lists read by software from the paper's tables and supplementary files (Rummagene). Names were converted to human gene symbols, whatever the organism studied; row order is not kept.

Column: v1.xml-Table_1-E3_ligase
Genes (13): ANAPC2, BIRC6, CBLB, FBXL6, FBXW7, HACE1, NEDD4, SIAH1, SMURF2, STUB1, TRAF6, TRIM4, WDR76

Column: v1.xml-Table_2-DUB
Genes (29): CYLD, EIF3H, JOSD2, MINDY2, OTUB1, OTUD1, OTUD3, OTUD5, OTUD7B, UCHL5, USP1, USP10, USP11, USP13, USP17L2, USP18, USP2, USP21, USP22, USP25, USP28, USP32, USP33, USP39, USP44, USP47, USP49, USP7, USP9X

Column: v1.xml-Table_2-Target
Genes (13): ACTN4, AKT1, BAG3, BRAF, EGFR, HAX1, KRAS, MAP2K2, PHLPP1, PTEN, RAF1, RALB, RNF186

Column: v1.xml-Table_3-DUB_target
Genes (15): CYLD, JOSD2, OTUD3, OTUD7B, USP1, USP10, USP11, USP18, USP2, USP21, USP22, USP32, USP47, USP8, USP9X
